Paper: PMC8998324
Gene lists read by software from the paper's tables and supplementary files (Rummagene). Names were converted to human gene symbols, whatever the organism studied; row order is not kept.

Column: ijms-23-03756.nxml--Gene_Symbol
Caption: Germany according to the manufacturers’ recommendations. Primer sequences (Eurofins, Anzing, Germany) are given in **Table 2**  Primers used in qRT-PCR primer assaysABCB53ACTBCD63CDH1CTNNB1CXCL12CXCR4GAPDHKITKITLGMC1RMITFMKI67MLANANESNGFRPMELPOU5F1SOX2SOX10TYRTYRP1TYRP2/DCT
Genes (22): MC1R CTNNB1 TYR CXCR4 KITLG ACTB POU5F1 NES PMEL GAPDH NGFR CXCL12 KIT MITF MLANA SOX10 MKI67 ABCB5 SOX2 TYRP1 CD63 CDH1
